Gene lists read by software from the paper's tables and supplementary files (Rummagene). Names were converted to human gene symbols, whatever the organism studied; row order is not kept.

Genes (1350): KHDRBS1, DEGS1, JAZF1, TRIM27, RAB6A, ATM, GLTP, KIF22, SLC43A2, ARL2BP, ITGB1, RTF1, SDF2, METTL23, MEF2C, GAPT, GIMAP1, NBN, NT5C3A, ARMC10, ANXA7, SENP6, ATP6AP2, SREK1, SPN, PTPRC, WARS1, TARDBP, PSME3IP1, ARID4B, CDK2AP1, LSM5, DNAJB14, RBBP6, CHD4, HSP90AB1, EEA1, CHMP5, TOMM20, TIMM17A, DRAM2, PANK2, CRIPT, TTC14, SIGLEC9, NCF2, H2AZ2, NAAA, HLA-C, SLC40A1, DHX36, SAFB2, VCP, ALDH9A1, DEDD, COX7C, C18orf32, RNPEPL1, SNRPE, SDCBP, DCAF12, ACTR10, IFT20, PRR13, PTDSS1, POLR2K, PSME2, TNRC6B, DNAJC10, LAPTM4A, ANKRD17, MLEC, YWHAZ, AKAP9, ZDHHC1, LRRK2, SOD2, ETV6, PHF14, BECN1, RAE1, KPNA4, SMNDC1, EML4, SUPT4H1, GIMAP7, NUDT3, CKLF, RHOT1, GIMAP2, CTR9, DUSP6, SNRPG, UBAC1, SIAH2, DEF6, SPG21, DYNC1LI2, COX7A2L, CREBRF, PIK3R1, GPR65, OSTF1, APBB1IP, ZFR, NCBP2, MRPL18, RBP7, C1QBP, KGD4, THEMIS2, LILRA5, GTF2H5, TMEM87A, CEP350, PAPOLA, RABGAP1L, MFSD1, ZNF277, SAMM50, HSP90B1, VAMP3, USP34, NUCLEOLIN, IARS2, PLEK, PA2G4, API5, TMEM69, MGST1, H1-4, GBP2, SNAP23, DYNLL1, SAR1B, GOLPH3, AKIRIN1, SSR1, ERP44, ZBTB7A, CAMTA1, ARL8B, CHCHD10, CHIC2, GNG10, SPPL2A, ZNG1A, YPEL5, METTL9, MTHFR, ASAP1, SNX2, VPS26B, LDHB, GABARAPL2, PPA2, USO1, LACTB, EPC1, VSTM1, TTC3, FUNDC2, MEAF6, ZFP91, MT-ATP8, USP48, PBRM1, SPEN, POU2F2, DOCK8, RBM27, VPS29, NSMCE1, XBP1, PPM1G, PDCD6, DNAJA2, NARS1, HNRNPAB, KTN1, TMBIM6, TMED10, MANBA, HNRNPK, GHITM, SH3BP5, SLC25A24, GPAT3, UBN1, SUMF2, LYST, NENF, RPS20, FKBP1A, PDCD10, FNIP1, LSM12, PDCD6IP, GBP4, MIER1, NCOA3, NAIP, RNMT, AFF4, PSMD7, SNRNP27, SMARCC1, RAB5A, MRPL51, SDAD1, MAN1A2, ERICH1, RAD23B, CX3CR1, TMEM9B, REEP3, MARCHF1, TUBB, TMT1A, PCM1, ORAI3, PET100, CTSC, DNAJC8, POLR2J3, CDC5L, ANKRD13D, LEPROT, APAF1, UBE2E3, NHERF1, WTAP, EFR3A, HLA-DRB5, MCTP1, BCL2A1, HCST, TCP1, PDIA6, ITFG1, RPS26, PPT1, IFITM2, HPRT1, RNF13, COPG1, RAB11FIP1, CAPZA2, WDR82, CDC42EP3, SNAPIN, YTHDC1, HNRNPUL2, GIMAP4, HMGN1, DHRS4, ERH, MRPL33, DPM3, ANXA11, SH3KBP1, JAK2, OSGEP, ARID1B, NBPF14, TGFBR2, GPBP1, CHKB, LLPH, THUMPD1, SEC22B, TMEM50A, OCIAD1, ELF1, UBE2J1, DUSP1, RBM39, MKRN1, ADH5, IFITM3, LUC7L3, SFPQ, TNFSF13, FLNA, PPHLN1, ATP6V1G1, RNF138, RAP1B, RPS9, CYBB, SAMD9, NDUFA8, RHEB, RETN, RFC1, HMGB1, EIF2S1, EXOSC5, CAPZA1, HNRNPH2, UBE2W, FAM204A, CMTM3, RPL38, MPPE1, TMEM230, N4BP2L2, CIMAP1B, CPVL, ATP6V1A, BDP1, TNFSF10, TPST2, ITGA4, TMED9, SLC2A3, MYL12A, MSL1, SYPL1, MEF2A, TMEM123, UBE2E2, WDFY2, COQ2, HNRNPR, UBXN4, TSN, RPN1, DYNC1I2, ATRX, GAPDH, TBCA, NRG1, GNAI3, SNRPB2, MRPL47, RNF5, NMI, RBBP4, ANXA1, PSMD1, VDAC1, UBE2N, GOLGA7, ANXA5, PLXDC2, UGP2, YWHAE, ABHD2, BLTP1, CSDE1, CD164, MAP2K1, COX7B, LPCAT2, DERL2, KRT10, UFM1, PTMA, TMEM154, NFKBIA, GCH1, MRFAP1, UBE2K, TMEM14B, CLEC12A, AKIRIN2, PADI4, LPAR6, CHPT1, HDAC1, ARPC5, RAB11A, CTSS, IL10RA, PRPF40A, CCPG1, ZEB2, PRKDC, ECHDC1, GIMAP6, AP3S1, LSM6, SMCHD1, COMMD7, GSPT1, BTF3L4, PAPSS1, PPP1CC, COMMD8, KMT2A, DIAPH2, KLF4, CRLF3, M6PR, BUB3, HNRNPC, SMARCA5, SDF2L1, HVCN1, TMEM59, MED28, PLXNC1, DDX42, CALM2, EIF4A2, IL13RA1, HTATIP2, EIF2AK1, CCNDBP1, CHMP4B, PHF20L1, PEBP1, BNIP2, FOLR3, POLE3, MOB1A, PPP1R10, MAML2, MRPS18B, IQGAP1, F13A1, DSE, RC3H1, PNRC1, UVRAG, MARCKS, ARL5A, EZR, GCC2, NR3C1, NPL, XRCC5, TNKS2, TFEC, SEPHS2, IDS, SCLT1, SAT1, ARFGEF1, SCP2, TTC1, CCT2, RAB14, HSPA6, TMEM243, NBR1, UBE2B, FHL3, TMEM14C, JKAMP, TMED2, CCAR1, KCTD12, IAH1, IFI16, RTN4, NSL1, MT-ND5, NOAZFP, TFAM, EPRS1, VAPA, MBP, ARHGAP17, AGGF1, PSMA4, ID2, LAIR1, TOR1AIP1, CNOT7, LIMS1, CCDC50, MT2A, NSD1, NAP1L4, CCNK, HMGN4, HSPA1A, UBE2V2, ARHGAP30, FKBP3, ARF6, PPP6C, TMEM165, ASH1L, VMP1, RPS6KA3, BZW1, VNN2, HLA-DQA2, RALBP1, TIMCC, MGST3, PFDN2, NFKBIZ, EAPP, IKBIP, ABI1, ZRANB2, FTH1, DDIT4, CUL5, RRAGA, MT1X, SRRM1, PDHB, EMP3, BBX, MSL3, TCIRG1, PDIA3, STUB1, AKR7A2, SMAD2, OSTM1, DNTTIP2, MRPS14, FAR1, UBC, LYSMD2, WDR33, MRPL3, MAPK14, STRAP, IQGAP2, ZNF148, MORF4L1, SDHC, UBE2D1, CLEC2B, UPP1, PLAA, SMC1A, NUDT5, ADD3, UBA2, SNX3, CEBPG, CDIPT, PHF5A, USP16, BST1, JAK1, MKLN1, DHX29, MBNL1, IFNAR1, PPCS, IRS2, HNRNPA1, DENR, BAZ1A, ITPRIP, NUP58, SRSF11, NEMF, HOOK3, TIAM1, SRP9, VPS13C, CHURC1, CTNNBIP1, APEX1, OSBPL11, CCL4, ANPEP, PPFIA1, UBL3, BRWD1, MORF4L2, DHRS7, RBM25, SARAF, SNF8, HIF1A, RAB27A, ZNF217, IFT25, IRF7, RUFY1, SLA, NPTN, ARFGAP3, CRYL1, CNOT2, UBQLN2, XPO1, TRAF3IP3, GID8, NBPF10, NFE2L2, SETD2, PPP4R3B, HSD17B4, ARCN1, SRP72, PARK7, UBE2D3, HNRNPA0, DICER1, RBMX, DCAF7, ALG13, CCT4, REEP5, PDK4, LYL1, NDUFA5, EIF3A, PSMD2, TMOD3, RAB5B, EIF2A, HMGN3, BLOC1S2, FUS, WIPI2, UHMK1, CHCHD7, SPTLC1, ESD, IGSF6, SF3B6, PJA2, ZNF800, FGD4, PAK2, HELZ, SCO2, GSK3B, CYFIP1, EIF2AK4, BLTP3B, LEPROTL1, SMIM14, KLF6, WBP11, MID1IP1, SRP14, IFNGR1, BAZ2B, CHP1, WIPF1, DR1, LMNB1, MGST2, PDAP1, CASP8, BLOC1S6, ATP6V0E1, NCOR1, REST, DAZAP2, UBQLN1, RSL1D1, PPP1R7, NDFIP1, TAF7, UBE4A, CSF2RA, RAB9A, SPCS3, STARD3NL, ROCK1, SPCS1, TNF, TPP2, PABPC4, C5orf24, PGK1, CPNE8, AMD1, DYNC1LI1, DNAJB6, CDC40, KMT2E, DNAJC13, RNPEP, IRF8, IPO7, ITPR2, RSRP1, IER2, RAB4A, SERINC1, MPC1, SRPRA, LYRM2, PTBP3, TAF9, ALOX5AP, FNBP4, NME4, KDELR2, HSPD1, CCT3, MT-ND4L, NPM1, DDX17, CD163, TNFAIP3, NAA20, GYG1, NDUFV3, RAP1A, PRPF38B, ST13, NBEAL1, VDAC3, GOLGA4, RNPC3, CAT, EIF2S3, KLF2, EMC8, PARP8, C14orf119, TMED5, TM2D1, SURF1, ATP6V1D, CDC26, UBE2G1, RB1, DUT, CRTAP, MMADHC, RBL2, ATP6V1B2, H4C3, CLDND1, RPS2, SEC31A, SCPEP1, ZNF706, PRPF38A, BPTF, KDM5A, STING1, CUL4A, NUDT4, LNPEP, CRISPLD2, SON, ARF4, SH3BGRL, COPS2, AASDHPPT, NIFK, IER3IP1, PPP2R5E, LAMTOR3, ACAA2, ZNF207, EIF5A, CAST, NKTR, UBL5, CITED2, ZNF467, PCBP2, CLTB, ATP2B1, GNPAT, SEC63, CPNE3, GGCT, FOSB, ACER3, ZC3H13, COMMD3, HNRNPF, PYURF, DERA, ACAP2, PPP2R2A, ORMDL1, HHEX, GAPVD1, VPS25, VASP, WNK1, CHD9, WDR45B, NDUFB5, EIF3J, YY1, HDAC2, CD86, ATF6, CD48, EGR1, CLNS1A, GNAI2, LRRC58, PHF11, RTN3, AP1S2, RBMS1, LAT2, TMX1, CSNK1A1, CLEC4A, SMARCA2, PPIP5K2, LYPLA1, CPSF2, PLA2G7, GRSF1, ATXN3, PPP2CA, TMEM167A, TIMM8B, SKIC8, PLEKHF2, CARD8, PPP1R2, POLR2L, VPS36, UQCRC2, BCLAF1, CMPK1, H3-3B, RNF141, ZNG1B, CACYBP, EIF3M, CNBP, LAMTOR5, TAF12, SSR3, MXD1, IL1B, STARD7, ZFYVE16, MRPS33, TRAM1, RHOA, ALDH1A1, COPZ1, SHTN1, TXNL1, MCTS1, RELL1, SRSF4, CD302, RBM47, TMEM33, ASAH1, ZBTB44, DPY30, UBR2, AHR, PPP4R3A, SERBP1, CPQ, IMMT, FGFR1OP2, COA4, EDEM3, EIF5B, KRAS, ZNF638, MT-CYB, STK4, PKN2, BRD3, SRSF9, NRBF2, SRSF2, RPS27L, PIGP, ELOVL1, TMED4, PNP, SKP1, HADHA, TERF2IP, U2SURP, PDIA4, HIPK3, LPGAT1, SNX29, GRINA, JMJD1C, DEK, CYRIB, ZFHX3, FYTTD1, STAG2, ACTR2, GADD45B, APPL1, PIM3, PDCD2, SSB, MRPS26, KIDINS220, PER1, CDK5RAP3, DSTN, YBX3, PSMB9, CCNI, AHCYL1, PRCP, BNIP3L, ELAVL1, ZFC3H1, TMCO1, CAMK1, KPNB1, SCAF11, UBA3, MAT2B, NUCKS1, KLF3, PARP1, CD46, PRDX2, RHOQ, KMT2C, CDV3, AMPD2, MDH1, SPCS2, RAB18, LSM14A, CD36, CCT5, CD52, H2AZ1, PSMC6, UNC50, CANX, CXorf38, YIPF4, ADAM10, HSPA5, ARPC2, IRAK4, TOP2B, LY96, CCNG1, PPP3CA, RB1CC1, C11orf58, RPL19, UBE2A, HSPA9, PHC2, TMEM71, FOXN2, TNFRSF14, YWHAQ, SRGN, BMP2K, JUNB, LARS1, RP2, NDUFB1, PDCD4, EVI5, FXR1, TAPBP, PPP4C, CD53, CDC42, ARL6IP1, SLBP, MARCKSL1, PRDX1, BBIP1, SMCO4, NAMPT, SERINC3, CBX3, ADI1, PCMT1, PAIP2, CHRAC1, DLD, RGS18, EMC4, ADIPOR1, DUSP2, SEC61G, SBF2, MKKS, GPBP1L1, RPS10, HADHB, PCNP, CLINT1, CD300C, SECISBP2, PHKB, CRBN, PRRC2C, MICU1, GLUD1, CDK12, RAB7A, PNPLA8, DNAJB11, NAP1L1, IFNGR2, USP8, BIRC6, SPAG9, CD58, LMO4, UTRN, USP10, MED4, CYCS, TSNAX, ACTN1, LUC7L2, ZNF292, MTMR11, BTG1, EFCAB14, SLC12A6, PIAS1, LY6E, ZC3H7A, SNX6, CNIH1, AIMP1, RAB2A, EEF2, ARPC1A, ANAPC13, TRA2A, DDX27, FLI1, PPP4R2, APP, ACTR3, VDAC2, MAP7D1, COPB1, DDX18, THOC7, CCL3, CHMP2B, RANBP1, SMARCE1, PRDX3, PPP3R1, XRN1, STK38L, SLU7, KRCC1, MED30, SPOP, GLMP, OXR1, LRPPRC, PPP2R3C, RCSD1, ELOVL5, ARPC4, CRLS1, ENY2, EIF3E, ZFAND6, PRPF6, G3BP1, TOMM22, VPS4B, EMB, LSM8, UBXN11, HNRNPA2B1, RAB32, CTBS, MYADM, IL6ST, RHOB, HP1BP3, TATDN1, PTGER2, MRPS5, DDX24, B2M, SEC62, CCDC28A, CCT6A, GDI2, TMF1, CYBA, GTF2A2, FDX1, SOCS3, TUBA1A, CREB1, GLIPR1, ARID4A, ANXA6, TIMMDC1, CYB5R4, VMA22, RBM3, ANKRD13A, ARHGEF40, DAPP1, MACROH2A1, LTAP1, RAB1A, FOXP1, OSTC, HBP1, COMMD2, ZFAND1, SS18L2, SHOC2, WAPL, MAP3K2, BLCAP, LAP3, UBE3A, PXK, MITD1, IMP3, MAP2K2, AFTPH, CBL, ADSS2, DPH3, RSL24D1, MDM4, IER3, ISCA2, GBP1, TPR, EIF4B, NDUFA3, MOSPD2, VAMP5, POLR2B, LSM1, NEK7, TOMM5, PSMG2, COPB2, CSTA, EIF1B, HMGN2, RNF11, TPM3, RASSF3, STX7, ATP6V1E1, ROGDI, SUMO2, AP3B1, HNRNPU, THOC2, HPS3, RALA, RBM4, PCMTD1, CKAP4, SPG11, PGAM1, RIOK3, LZIC, USP33, IL6R, SETD3, TCEA1, ANXA4, DAD1, MARCHF7, SMG1, NIPSNAP3A, OLA1, BICD2, ANAPC16, BCAP31, DPYD, ZFP36L2, TXNIP, TRAPPC6A, MRPS35, PSMA3, GOLM2, MAGOH, PSMD6, NEDD8, FAM107B, PSMA2, SEC14L1, GINM1, NPEPPS, YWHAG, RGS2, XRN2, TRIM38, EVI2A, CSGALNACT2, MAP1LC3B, CES1, ZMAT2, PHF20, MTPN, RCBTB2, POP4, HNRNPA3, CDKN1A, EVI2B, ARL6IP5, LITAF, RAP2B, VEZF1, MYCBP2, PKN1, RALB, P2RY13, NASP, RPL41, MNDA, SUCLG1, GCA, YBX1, TMEM248, TXNDC12, VHL, RPL23, NUDCD2, ANP32A, MAPRE1, MIS18BP1, CLTC, HSP90AA1, TLN1, SFT2D1, TESC, MYCL, HSD17B11, BEST1, LAMP1, UBE2E1, OSBPL8, PAK1, SNRPF, NIN, MTIF3, TIPRL, CNOT8, SCIMP, WDR11, EIF4EBP2, TNFAIP8, AQP9, ME2, PCBP1, CPSF6, CREG1, SMS, MAFB, VPS35, KIF5B, SETX, SGK3, APIP, EIF1AX, ARHGAP9, BAX, MTCH2, ATF7IP, TANK, FNTA, EIF3L, DDX6, C2orf68, SNX18, PTGES3, SPINT2, GTF2I, DNAJC3, RAN, ETFA, MRPL15, PIK3AP1, ANP32B, ABRACL, MOB4, ADAP2, IRF2, G3BP2, SUMO1, TMBIM4, CYLD, SEC11A, SNX27, SNX10, FBXL5, RNF41, LY86, MS4A6A, RPS29, SDHD, TPM4, ACP1, MYL12B, PSME3, MYO1G, TLE4, EPB41, TMX4, CSNK2A1, MYCBP, SRSF1, TAX1BP1, CLIP1, DUSP22, NBPF19, NCOA4, FEZ2, SET, RAB10, CORO1C, SYNCRIP, TIPE2, PHF3, MED10, SNRNP40, C1D, PNRC2, SPTSSA, NFATC2IP, CAP1, PSMA1, DNTTIP1, SORT1, CHMP1B, SPI1, RNASEH2B, TAOK3, PCF11, NUTF2, ITM2B, ITSN2, YWHAH, SKAP2, NIPBL
Column: 41514_2024_185_MOESM8_ESM.xlsx-Mono_classical-name

Genes (669): DPYD, PLEK, LTB, SECTM1, GRB2, TLR1, MAT2A, SKAP2, CCT6A, HYCC1, TMED10, SNX10, HSPB1, PECAM1, EAPP, IL10RA, VMO1, PLXDC2, DOCK8, CDIPT, UBXN4, SKP1, FNBP4, UBA3, NAAA, SEC63, HLA-DRA, CD180, MARCKS, VHL, MIER1, HNRNPU, UQCRC1, PDLIM5, PLAA, SWAP70, ZDHHC1, SMNDC1, TAF15, ABHD3, GIMAP7, CAPZA2, FOXP1, SAMHD1, NAGA, EFR3A, PPP6C, NSD1, HMGB1, YWHAQ, ITSN2, MT-ATP8, NKTR, ATP10D, RETN, COPB1, AHNAK, RAB1A, AKAP9, CLNS1A, MOB1A, CD36, ROCK1, PSMD1, RGS10, SERINC1, RBM39, NBPF14, SLA, POLR2J3, ADK, MYH9, MBP, NIN, AP1S2, MTCH1, LITAF, APH1B, RAB18, BPTF, HNRNPF, CHD2, TCF25, MLEC, SCP2, TRAM1, N4BP2L2, SLBP, CANX, MCTP1, NFKBIA, IFITM2, PHTF2, CLINT1, ARF4, WDFY2, SENP6, HOOK3, KIF5B, RAD21, ARF3, UGP2, SFPQ, DDX6, FCGR3B, MARCKSL1, SCAF11, CD63, CAST, ARHGAP15, RBBP7, DNAJB6, LAMTOR3, PDIA6, HAX1, CELF2, CD302, SCPEP1, OAS1, GLUD1, TPST2, KPNB1, ATP6AP2, KLF4, GPN3, PAK1, STAT1, TMEM176B, PRPF38B, GBP2, SNX18, MTCH2, GOLGA4, FBXO7, SLU7, ATP6V1B2, UBE2E1, AKAP10, IFITM1, SETX, SPTSSA, YWHAZ, NUTF2, HCST, ARL6IP6, RPS6KA3, AKIRIN2, SMARCC1, SESTD1, TCEA1, ANXA7, DIAPH2, TGOLN2, KHDRBS1, IFI16, SON, SULT1A1, IFITM3, HNRNPA3, IWS1, APPL1, C5orf24, JAK1, IFT25, HSP90AB1, UTRN, SLFN5, TMEM50A, MBNL1, MTHFS, RAB29, ZFP36L2, HSPA9, RSRP1, MACROH2A1, DPM3, LY6E, OSGEP, TAX1BP1, SFT2D2, DDX24, CDKN1A, HNRNPD, HSPH1, NRBP1, HNRNPA2B1, CD53, ATF7IP, TYMP, ATP2B1, TAF7, MRPL3, MNDA, ACAP2, KLHL18, GCC2, AASDHPPT, NFAT5, ARL6IP5, RPL38, NBPF19, SSB, RPL13A, TNNI2, UTP3, SHOC2, ZNF292, PBRM1, MT2A, TIGAR, RABEP1, CXorf38, EIF3J, MDM4, USP33, BLTP3B, ZNF644, FOS, CEPT1, IKBIP, YWHAH, TLE4, HLA-C, SYNCRIP, PTPRC, CD164, NKG7, ASB8, XRN2, CD48, ZFC3H1, ADD3, KTN1, RAP1A, SNX14, CLIP1, IFNGR1, GNAI3, GTF2A2, SH3KBP1, HVCN1, CCPG1, SNRPB2, FCN1, SMC5, PSME2, ACTR2, RTN4, NAP1L1, KLF6, VMA22, TBC1D22A, RPS2, EPS8, DCAF7, HDAC1, RENBP, LARS1, USO1, UPF2, DYNLL1, HP1BP3, UBE2L6, U2AF2, PHKB, NOP58, XRCC5, LPAR6, P2RY13, FBXL5, PPDPF, IRF7, ARID4A, TRIM56, SRSF11, DEK, PLD4, YIPF4, UBE2J1, BTG2, DOCK10, LILRA6, OXR1, CAPZA1, PHYKPL, UBE3A, ARPC5, SRSF2, MARCHF1, ITGB1, TLR2, ZEB2, WIPI2, SMIM14, SMCHD1, ARF6, PRDX3, FTH1, TMED9, UFM1, NOAZFP, PNISR, TTC3, GLIPR1, WAS, CD68, HNRNPH1, TXNIP, SNX4, RAB2A, EFCAB14, CASP4, LUC7L3, FAM13B, CLEC4A, ACTR3, PTGES3, MFSD1, IQGAP2, HHEX, RBBP4, TSNAX, POU2F2, API5, LILRB1, PDK4, SMARCA5, LAT2, POLR2L, OSBPL11, NUCKS1, DEGS1, NBPF26, OAT, KRAS, CTSH, HADHA, VDAC1, STAG2, USP8, NBPF10, GGNBP2, ARID4B, NELFE, TMEM176A, IREB2, PAK2, NAMPT, PPP2CA, MIS18BP1, IPMK, NIFK, BTG1, G3BP2, EIF3E, PKN2, HLA-DQA1, LYST, NEDD9, NIPBL, HRH2, RPL27A, CDA, RPS20, PDCD6IP, TMEM123, GRSF1, OSTF1, TTC14, EML4, TMEM165, APP, MON2, SMC3, LYPD2, MYADM, EEF1D, NAA20, AFF4, HADHB, BAZ1A, VCL, FLNA, GOLPH3, TMT1A, SERINC3, UBE2E3, SERPINB9, PPP1R2, ZNF217, ARL6IP1, JMJD1C, DUSP6, NOC2L, RPS29, CPNE3, FOXN2, GNPTAB, CYRIB, RAB32, IKZF1, SLC31A2, LIMS1, HSPA5, VCP, CEBPD, SCLT1, C3AR1, HSPD1, CPVL, PPP1CC, DDIT4, MANBA, ELF1, CHMP1B, COMMD8, ABRACL, CD300C, BRI3, UBE2W, PAPOLA, LDHB, CXCR4, SPEN, BZW1, EPC1, ADSS2, UVRAG, PSME1, TNKS2, CDK2AP1, RAB14, ITGAX, EIF2S3, GAPT, SCAMP2, SYPL1, ELOVL5, U2SURP, FGD2, BIRC6, VPS26A, ARL5A, RNMT, VAMP2, LPCAT2, LAIR1, HLA-DMB, SERBP1, M6PR, CYSLTR1, NUFIP2, ANXA6, BIRC2, SOD2, RASSF2, PPP4R3B, AP3B1, HNRNPAB, ASCC2, NUDT3, DYNC1H1, PLCG2, CUL5, TRAF3IP3, GTF2E2, NIPSNAP3A, ME2, RBMS1, SNRNP40, CD79B, DENR, NPEPPS, CEP350, GPBP1, UBE2N, EIF2S1, GBP5, COPB2, HNRNPR, SLC1A5, HLA-DQA2, WARS1, CCNDBP1, VAMP5, LAP3, HNRNPM, CDC123, RPL19, YY1, DICER1, ANXA5, DDX18, UNC50, KXD1, GABARAPL2, ANKRD44, SPG11, PSMC6, ECHDC1, RPS9, SS18L2, LNPEP, SVIL, PPP1R7, DDX3X, PCF11, BOD1L1, CYP4F22, TNFAIP8, RAP2B, MOB4, CAT, NUCLEOLIN, SNX6, SRRM2, SLC75A1, NRBF2, CD52, ZNF207, ARHGAP30, CCNL1, TSPO, DRAM2, TMEM219, REL, IDI1, ETNK1, SRRM1, TERF2IP, RAB4B, TMOD3, MAP4K4, MYCBP2, KRT10, HSP90B1, RBM25, SNX3, RFTN1, TNRC6B, VPS36, YTHDC1, ERGIC2, KDM5A, TPM4, ZC2HC1A, SNAP23, CIMAP1B, EIF5A, PHF19, SYK, TACC1, SET, RPS26, SIDT2, NBN, ZNF638, LILRA2, PLEKHF2, RCBTB2, PCBP2, PRCP, RPL23, ZFAND5, IRF8, ARPC4, DNAJA2, PNN, CD46, SIVA1, VPS35, ERH, DDX17, TAOK3, RBL2, LYPLA1, CCT2, RGS18, CELF1, CLEC12A, PPIP5K2, TSPAN3, PNRC2, SRSF1, MARCHF5, TGFBR2, CHRAC1, NDFIP1, PSMA4, TPR, TMEM60, BBLN, HSP90AA1, VASP, SUMO1, DDX21, OSTC, HLA-DRB5, CNN2, LAPTM4A, OSCAR, SMIM15, SF3B1, PSIP1, RNPEP, PIK3R1, UHMK1, ARGLU1, RNPEPL1, PCM1, NFATC2IP, IGSF6, APBB1IP, CRBN, MAP2K2, EIF4B, SESN3, ATM, DCAF8, GCH1, TNFAIP2, HDAC2, LY86, ZBTB7A, DNAJB14, UFL1, ITGA4, CALM2, MEF2C, HMGN1, KMT2E, SDCBP, PRPF40A, LAMTOR5, WSB1, AOAH, TMF1, EIF3A, CYBB, CUX1, DMXL2, PCGF5, PHF3, PRKDC, CTR9, ZRANB2, PSMB9, RIOK3, EIF1AX, HACD4, SLAIN2, FNTA, CDC42, RAP1B, WNK1, THUMPD1, RHEB, VPS4B, HSPA1A, STK4, SNRPE, MTPN, PNRC1, NR3C1, RNF146, MID1IP1, PRRC2C, ATRX, CCAR1
Column: 41514_2024_185_MOESM8_ESM.xlsx-Mono_non-classical-name

Genes (140): SH3BGRL3, TLN1, RPL6, KHDRBS1, GAPDH, SNX3, RPLP0, C16orf54, PLEK, KMT2C, BTG1, ARF6, CD74, CD164, RABGAP1L, PPDPF, PCM1, HSP90AB1, TERF2IP, MT-ND6, S100A8, PTGDR, RPS3, RAP1B, SF1, RPL12, PCBP2, PRPF8, RPS7, HNRNPUL1, YWHAZ, RPL36AL, CCL5, RPL28, NKTR, TNFAIP3, RPS2, KLRD1, WHAMM, NACA, NR3C1, LTB, SRSF2, ATM, LAIR2, RPL23A, PIK3AP1, FOS, CELF2, TAF15, SLC38A2, LIME1, LUC7L3, EIF3F, DDIT4, RPL5, RPL38, KLF6, UTRN, FNBP4, SRSF11, STK17A, PDCD6IP, RBM25, PNISR, PRRC2C, KIR2DL4, S100A10, UQCR11, EEF1D, RPL29, RPS29, CDC42, GZMB, SPN, ACTR3, SFPQ, FRYL, TPT1, SREK1, RSRP1, RPS26, RPL19, CHD9, RPL7A, COX4I1, KAT6B, DUSP2, SRGN, IER2, RPL15, GNLY, RPS14, EIF3K, RPS20, EEF1B2, PRPF38B, PNRC1, PLAC8, WSB1, PRMT2, RPL14, ITM2B, HNRNPU, PSMB9, MBNL1, CORO1A, AAK1, PTMA, RPL24, LY6E, MBP, DUSP1, FTH1, CD52, RPL17, STK4, NKG7, HNRNPA2B1, CYRIB, MT-ATP6, S100A9, RBM39, N4BP2L2, IL7R, HSP90AA1, SEC31A, ARAP2, DDX17, BTF3, SH2D2A, MYLIP, HLA-B, BHLHE40, DIP2A, SLC38A1, ISG20, JAK1, CD226, PTPRC
Column: 41514_2024_185_MOESM8_ESM.xlsx-NK_CD56-high-name

Genes (1111): TPM4, CEBPD, PPP2R2A, RGS14, OCIAD1, GPBP1, UTRN, CD48, MAN1A2, STMN1, PIK3CG, FNTA, RASSF1, ADRB2, NASP, FPGS, TMED4, PDCD2, RAB7A, SRSF4, ARHGEF3, RSRP1, FNBP4, GRAP2, ELOVL1, ARHGEF1, IQGAP1, PHF20L1, ACTB, SFT2D2, ARF4, SREK1, PTPRC, EIF4G1, CDC42EP3, KANSL1, DDX24, TNRC6B, CCT2, ARL6IP1, CD320, PPP4R3A, DOCK10, PPDPF, CCDC88C, SKP1, FNDC3B, NELFCD, GIT2, GNAI3, CCNL1, RHEB, BNIP2, NLRC5, PIK3AP1, ZEB2, GIMAP4, KLF6, LAIR2, ATP6AP2, DENND2D, EIF5B, UNC119, NEDD9, RPL19, SFT2D1, DEDD2, DNAJC2, CD8A, TRAF3IP3, EIF3A, TOR1AIP1, STK26, PDK3, FAM107B, WDR37, HLA-E, NSD1, PWP1, OSTF1, BIRC6, LAMP1, PARP15, LUC7L2, SRRM2, HNRNPU, RAB14, ZRANB2, PRKDC, AGTPBP1, TPD52, MRPL3, ARID1A, PLCB2, DDX17, SYTL3, RPIA, CD46, GON4L, GAPDH, NBEAL2, TIA1, DCP2, TXNDC9, AFF4, MPHOSPH8, MAPRE2, IER2, SECISBP2L, KIR3DL2, CORO1B, PCMTD1, YTHDC1, TRAPPC4, GIMAP6, CHST11, CNN2, TAX1BP1, ERH, SYNE2, HSP90AB1, SLC10A3, SEC63, WDR33, ATP6V1D, TAF7, BZW1, SMC3, SDAD1, CFLAR, POLR2A, SEC22B, SENP6, CLK1, IKBKG, ABCF1, MRPS5, TAOK3, SNRK, OFD1, YWHAH, BAZ1A, VHL, STARD7, GK5, ZNF800, CHCHD7, SET, PPP4R2, RASGRP1, NDUFA3, DYNC1H1, RMDN3, DAB2, WDR82, TMBIM4, HNRNPAB, S1PR4, CCNL2, PRDM2, PCSK7, CITED2, DTX3L, XBP1, RPS2, FCRL3, METTL9, ANKRD44, CTCF, KIR2DL3, PPHLN1, RPA1, PPP2CA, DYNLL1, SELL, RFTN1, COPG1, APPL1, IMP4, PARVG, XRN1, SMARCC1, RBBP6, USP47, SND1, TARDBP, NDFIP1, SPN, SMC1A, HNRNPR, ZNF302, BBX, LCP1, DPM3, ELAVL1, SNRPB2, KMT2A, SMNDC1, GTF2A2, SAMHD1, PLEK, TRIM56, ERAP2, RIC8A, U2AF2, TC2N, IL2RB, TRIM27, RFC1, KPNB1, TNFAIP8, CSDE1, C1GALT1, RBBP7, SEC31A, SEC61G, MT-ND6, SRRM1, SCAF11, PTPRE, NAP1L1, AIMP1, SRSF11, ACIN1, IL18RAP, TTC3, PPM1G, PCF11, MRPL10, ARL8B, RAB11FIP1, RAB29, CDK12, DCAF7, MLEC, RNF13, PBRM1, ORMDL3, GBP4, SRPRA, DIAPH1, CAPZA2, ZFP36L2, SCML4, UBE2K, LYRM2, CEP350, PRDX2, ARHGAP15, STING1, BCAP31, NLRP1, CLTC, CCNH, STAG2, LPCAT1, MYO1F, ADD1, RBM5, ARL6IP6, BIN1, NFAT5, DDX21, PSIP1, KDM5A, CNIH4, RAF1, SLC25A11, SYNRG, SON, ITCH, MRFAP1L1, TMEM50B, WAPL, SNAP23, PRPF40A, DCK, BRD2, CTNNBIP1, TLN1, B4GALT1, ATXN10, LRRFIP1, YPEL3, HSP90B1, GTF2H5, ZBTB7A, SETX, DIDO1, CELF2, BDP1, TPP2, STK17A, MYL12A, PLAC8, RIOK3, UBQLN1, HNRNPH1, RAPGEF6, UBA3, PPP3CC, TIMM17A, ZNF148, ACTG1, RORA, RNF213, VCL, WSB1, DAXX, RNH1, TUBA1B, KLRG1, RPS20, NACA, BPTF, RGS19, IKZF1, NRDC, IFI16, CTSS, DGUOK, CYB5B, CHURC1, TES, ADGRG5, CDC5L, SLC38A1, HLA-DPA1, RPS29, TMC6, GIMAP2, SNRPF, RPS6KA3, SRSF2, TMED9, LYZ, KIR2DL1, PARP10, XPO1, PARP1, PYHIN1, CD164, PTGDS, UFM1, PHAX, ZNF276, HDAC2, TSN, MTA2, TSR2, TLE4, CHD3, MCL1, USP33, CRBN, AHNAK, UBN1, GPR65, LGALS1, CLEC2D, PRDX3, FCRL6, ZC3HAV1, MYCBP2, HSPA5, GZMB, AAMP, GDI1, IMMT, CTBP2, TUBB, TLE1, SMARCC2, TMEM109, VPS36, RBM38, PRPF6, ANP32A, TGOLN2, MYBL1, ZFAND5, ADSS2, ATP1B3, PUF60, UBE2G2, PTPN4, PRP4K, KRR1, CD96, MYH9, UBA1, ANKRD10, HSP90AA1, EIF4A1, CHD9, DNAJC7, ECHDC1, HNRNPD, IL10RB, ATG16L2, RNPEPL1, TMF1, GLTP, STOM, DAD1, ITFG2, SACM1L, DHX36, PET100, APMAP, BTN3A3, MAP7D1, LBH, RHBDF2, SH3KBP1, TMCO1, BLOC1S4, NIN, HM13, LIPA, NPEPPS, ANKHD1, RTN4, MDH1, VCP, CBX3, SLA2, WIPI2, ENOPH1, TIPRL, EIF2AK2, RTF1, ARL5A, S100A6, MAT2A, ISG20, LLPH, RPL6, IRF1, IL27RA, EIF1AX, PLEKHB2, SLC38A2, OSBPL8, DNAJC1, PRRC2C, DCAF8, PLEKHG3, H4C3, MRPL52, RBM4, UHMK1, PICALM, GIMAP5, CDC42, DNPEP, SH2D2A, GADD45B, USO1, TIPE2, SNX3, HOPX, TNIK, PRRC2B, DDX18, RTN3, RPL5, CEP78, KHDRBS1, EIF2S2, TSNAX, GOLGA4, NR3C1, RPL7L1, POLR2L, CDIPT, PPP1CB, BTG2, BRWD1, ARID1B, TNFAIP3, CYTH4, DNAJA2, USP1, PTPN22, CCT5, SRP54, PHF14, ARFGAP3, HCST, HDAC1, XRCC5, ZNF24, SMARCA5, ERGIC2, TMC8, APLP2, CAND1, RANBP1, BRD4, RICTOR, RPL13A, XRN2, CNDP2, ADD3, GTF2I, ARPC4, ANXA7, EHMT1, TIMM8B, RPL29, IFNAR2, RBM6, RBMS1, STX7, CDC40, PCBP2, NGDN, MATK, ATP2B1, CDK4, COPB2, PTBP1, WNK1, BIRC2, HSPA9, PTRHD1, AGGF1, VASP, OSTM1, RHOBTB3, GLUD1, HLA-F, CHMP4B, SPCS3, ABRACL, ATRX, ASH1L, HSPE1, HDDC2, CDK11A, RPN2, PTK2B, IDI1, MT-ND5, U2SURP, FTH1, PSMA4, ARHGAP30, POLR2G, LMO4, BAZ1B, FLI1, RNF4, PRPF8, ENO1, LPIN2, IFI27L2, CD52, GANAB, VPS13C, XRCC6, UBTF, FUS, S100A8, ITM2A, MARCKSL1, NUCLEOLIN, PUM1, NUDT16L1, EML4, CHD1, PSMD1, ANP32E, MTG1, WAC, PUM2, GRSF1, SUPT16H, PABPN1, PSENEN, TPR, SRSF5, UBXN4, NCK1, SMG1, CCL5, FAM111A, APBB1IP, GSN, ARAP2, PSMC6, LMAN1, ASCL2, CCDC12, RAB27A, DERL1, TRPC4AP, RAB37, REST, RC3H1, ZFP36, PPP2R5E, MGST3, DTNBP1, TUBB4B, SAMD9, MT-ND4L, DBNL, SEC11A, ARID4B, RBM39, PRPF38A, ATP11B, ADAR, KIDINS220, TERF2IP, CCT4, GOPC, GALT, LAGE3, NAA38, ATP1A1, SYNE1, ACTR2, SLC27A3, RAP2B, TAP2, PCM1, PYCR2, PNN, ELMO1, RAMP1, NEMF, SERINC1, CSNK1A1, PHF3, VRK3, TXNIP, PPP4C, SPG7, MOB4, INPP5D, PHF1, CMTM3, SYNCRIP, RPA2, SPTBN1, DDIT4, CPNE3, PDGFD, RAB1A, PRKAA1, IKZF3, HERPUD2, KLRK1, KLRF1, MTPN, UVRAG, UPF3B, ARPC1B, CD74, ALDH9A1, YARS1, PHIP, GCHFR, VPS4B, MCTP2, ATP2B4, MANF, NCAM1, MVD, UBA2, THUMPD1, S100A10, EOMES, EXOSC1, BCL7B, PIH1D1, NMI, YWHAE, DDX23, SLFN5, TMX4, TMEM167A, SLC3A2, LONP2, ROCK1, G3BP1, NGLY1, COMMD2, SNRNP40, RAB10, ERAP1, ESYT1, XCL2, UBE2Q2, MKRN1, RPL9, CMTM6, PFDN2, FRYL, REL, SSB, USP4, PAK2, ATG5, ITSN2, AKAP9, MZT2A, ORMDL2, INPP4A, FERMT3, EMP3, RBM25, MBNL1, DNAJC3, PA2G4, ZBTB16, SMCHD1, EMB, CORO1A, EIF4E, PTGDR, RBM3, GIMAP1, HERC2, ILF3, CCAR1, PTPN12, CDKN1B, NDUFB1, SHOC2, LPGAT1, PTPN1, ZCCHC7, ACAP1, MTDH, CELF1, USP34, FNBP1, ACAP2, TCEAL8, PSMD2, NDUFS5, CANX, WAS, SNRNP200, NOP58, ORMDL1, EPRS1, LUC7L3, VPS26A, PFDN6, PSMC2, ATF4, TAF15, HSPD1, EHD1, KIR3DL1, KAT6A, UBE2G1, COPA, RRBP1, RPL27A, NOLC1, ARHGEF9, API5, ITM2B, JMJD1C, SH3BP5, TUBA1A, TMEM43, FKBP11, CKLF, FUBP1, TNFRSF1A, HNRNPA0, ABLIM1, RPL41, GSK3B, NIPBL, PRMT1, CREB1, UBAC2, RRAS2, HNRNPF, PITHD1, ZNF638, CREBRF, XCL1, SLA, VBP1, MYOM2, TMEM165, DDAH2, DOCK8, PTGES3, CYTH1, USP16, CD226, HLA-DRA, GRB2, OGT, SETD2, AKIRIN1, CXCR2, SPATA13, POLE3, ANXA2, VPS35, PGK1, GCC2, DPY30, UBE3A, VMP1, LRBA, RAP1GAP2, PDCD4, NUCKS1, DNAJB14, LENG8, PPP3CA, ARHGEF6, STIP1, PSMD3, TRIM44, TUBA4A, UBE2B, CDV3, GSTO1, AAK1, RRAGA, SMC5, DIP2A, MORC3, USP8, METAP2, KMT2E, TSPAN14, ARHGEF2, GNPTAB, SKAP2, ISG20L2, SUPT20H, NLRC3, CCT6A, OS9, POLR2J3, LYPLA1, ARGLU1, DDX39B, ZFAND6, KRI1, CALM2, EFR3A, MIER1, COPZ1, JAK1, KDM4C, TRIAP1, RPS3, HSPB1, PSMD13, NKTR, RBM27, YIPF4, TMED10, CYRIB, KLF3, SNRPE, TGFBR2, WDR1, SEC62, HUWE1, OARD1, SSR1, PREX1, MORF4L1, UBLCP1, HSD17B10, ATG12, PPP2R1A, PLCG2, KMT2C, TTC14, XAF1, FIP1L1, UTS2, AASDHPPT, TRANK1, GSAP, RBL2, CD53, RAP1A, MYO9B, PDIA4, CHD2, LAPTM4A, KRAS, APOL6, SRSF1, PRKD2, SEC61A1, PTBP3, BCL11B, SPG11, NUP107, TIMP1, CYLD, PRPF38B, TMEM123, LBR, DENND4C, HNRNPA2B1, ST3GAL1, IFITM3, ECHS1, PPP6C, FASLG, BRD10, STARD3NL, CXXC5, ARHGAP25, TOP1, RSBN1L, HDAC7, PRMT2, S1PR1, ZFAND3, LNPEP, TBX21, CD160, PSTPIP1, MYLIP, S100A9, CAP1, ROMO1, DPYD, ZNF292, CDC73, TSEN15, PPP1R2, TCEA1, MED30, RAB9A, ARPC5, RAP1B, RAD21, IL32, ELF1, SH3BGRL3, COMMD8, FHL3, PNRC1, RPL23, HELZ, YY1, RRP1B, ZNF207, ERICH1, STK17B, LSM14A, MOB3A, ATM, CLINT1, CDK17, DEF6, RSBN1, GPR174, PAM, DEK, CAPZA1, CX3CR1, IL2RG, SH2D3C, PIM1, DDX3X, KIF2A, EIF5A, FGFR1OP2, SLU7, SECISBP2, PDCD6IP, CHD4, NCR3, EIF4A2, AP3B1, GLOD4, STK10, SNRNP70, SATB1, GFOD1, PSD4, ZNF493, ANXA6, MIB2, VPS37B, LPP, DCAF5, KTN1, KRT10, COA5, HAVCR2, TNKS2, PTPN6, HNRNPUL2, PPP1CC, TCP1, SMARCA2, CD55, CTR9, SLC15A4, TRA2A, NRROS, NARS1, RNF149, MICU2, EPC1, C11orf58, PSME3IP1, CDIP1, UCP2, ARF6, NOP56, GOLPH3, GLO1, CASP8, THOC2, HLA-DPB1, ITGAM, TAF1D, UGP2, CCDC82, ELP5, ACTR3, ODF2L, ETNK1, ERP44, DENR, YWHAZ, DUSP2, GIMAP7, SP100, SF3B1, STAT4, ATXN2L, EZR, CTNNB1, N4BP2L2, RAB8B, TMOD3, SIRT7, SETD5, TRIP12, MCM3AP, DUSP1, TMEM258, STK4, PLEKHF1, EIF4G2, ARPC5L, CABIN1, HNRNPM, WHAMM, TMEM87A, PHYKPL, NUTF2, AP1M1, DOCK11, RPL38, SLTM, PNISR, DDX46, PTGER4, LTB, DDB1, FAM13B, OGFR, MACF1, FBXO9, ZC3H13, NOC2L, UBL5, UBC, PPP4R3B, BHLHE40, NCKAP1L, ENY2, SPEN, CENPC, NFATC2, COQ10B, M6PR, ATXN7L3B, CRLF3, NDUFA9, SPOP, RANBP2, SLC2A3, COPB1, DR1, RECQL, SFPQ, DGKD, HSBP1, SAFB2, POLR2B, NIFK, IFT25, KLRD1
Column: 41514_2024_185_MOESM8_ESM.xlsx-NK_CD56-low-name

Paper: PMC11606963 (part 18 of 27)
